Paper: PMC13640506
Source: Rummagene, which extracts columns of genes from supplementary tables. Genes are given as human symbols even where the study used another organism, and not in the table's order.

Column: pr6c00535_si_002.xlsx-Supplementary_material_Proteomi-T_Gene_names
Genes (672): TPM1 IST1 SNRPN HPRT1 UCHL3 PCMT1 DIAPH1 SIGLEC16 ATP2B4 MTMR2 PLBD1 LDHB PGK1 AGT EVC2 TAGLN2 PFDN2 YWHAQ CLTC RTN3 UBE2V1 NUTF2 BPIFB1 SCCPDH PSMA3 RNASE3 A1BG ENDOD1 PLSCR1 PSMC6 LTF SEMA7A HPX HSPA5 HNRNPK CA3 SORD LCN2 RANGAP1 ANXA5 CYB5B GSTO1 MDP1 AZGP1 CD58 TBCEL STIP1 USP5 PXN DNAJA4 HUWE1 DTYMK APEH THEM6 PPIL3 UFC1 GMPR2 APOD LAP3 PLIN3 CTSG RNASE2 ACTG1 AK2 CR1 DAAM1 ANXA3 PLSCR4 GET3 PRDX3 HNRNPR RACK1 TSNAX PGD MTHFD1 TXNDC5 AGO2 PRKCSH APOA2 CSNK1A1 PEBP1 DSP SERPINC1 PIGR KNG1 CFH CAT MDN1 FDPS SERPINA3 SH3BGRL2 PRDX2 GFUS TSN TPT1 MSN CFL1 ACTB SH3GLB2 MMP9 PRDX4 GC RPE FZD1 EPHX1 APOE F2 ADD1 CANX LZIC SERPINF2 RPGRIP1L PSMC4 PGM2 SEMA6D AKR1A1 AHNAK2 UBAC1 SCGB1D1 PIP4K2A UGP2 PRG3 GNB1 SNCA PFN1 RSU1 TPP2 GDI2 ABCG2 PPIA CAPN5 HDHD2 PGLYRP1 C9orf40 CAST IRGQ CUL1 LCN1 SEC22B TMED7 ESYT2 SH3BGRL EPX BSG KATNAL2 SKP1 VCL FSCN1 LMAN2 TGM2 HAGH GGACT GLRX GPS1 TRIM41 TMED2 PFAS VCP ERP29 ZNF646 HSP90AA1 HDGF OTUB1 S100A9 PRKAR1A YWHAE TMT1A UBE2M ATG3 HINT1 GNAI3 SOD1 TANGO2 PSMD14 GOT1 LDLRAD4 TMEM222 HBD SGTA COPS6 CUTA LGALS3 EIF5 ARHGAP1 CCT7 F11R ACP1 RAB8B FGG PSMB2 CCT2 GUCD1 HSP90B1 ERMAP LXN TXNDC2 SLC40A1 PSMD4 PRMT5 PITHD1 FKBP3 VAPA CNP CBR3 UROS TF CST3 CIB1 MNDA PPP6C NSF PPIB GCLC HBZ FH DCUN1D1 NIF3L1 PREP APOA4 GRHPR HBQ1 CD44 PITPNA GAPVD1 A2M LANCL1 AK1 PIEZO1 PSMD3 GPX1 PURA MPDU1 PSME2 COPS7A PSMA4 CCS MTAP DBNL BPIFA1 PAFAH1B2 APOA1 LYZ PPM1A TMOD1 FLNA PSMD6 KEL FN3KRP UROD ITIH4 CRLF3 CCT6B ENO1 PHPT1 PSMD10 GPX4 BPI DNPH1 YWHAG SCRT1 TPI1 CAP1 DNAJB4 IPO5 UBE2V2 PSMA2 RPS3 SPCS3 CSTB PI4K2A TXN GYPC NDUFS6 RILP ARMC9 BLMH PNP SLC4A1 HSPA8 LIN7C PSMD8 RHAG CLU PSMD9 CAPN1 PSMC5 MYL4 CLIC1 GAPDHS SCGB1D2 FGB WNK1 HMBS RARRES2 LTA4H SERPINB6 CBR1 ELANE RNH1 ACTR3 PKP1 ICAM4 COPS4 PLPBP CCT6A AHSG CAND1 PTBP1 HBA1 GNB2 MYH9 SPTAN1 ALAD JUP PSMC2 S100A6 CDC37 PDCD6IP VTN ALDOC PSMD13 VBP1 RAB21 BLVRA COPS8 XPO1 GNA13 CS PPP6R1 RAN GALT P4HB SMC1A GPI TMBIM1 PAICS PSMF1 UBA5 CLNS1A FN3K CD59 HNRNPF GPR153 S100A12 HSPA4 SCFD1 ANK1 PSMA1 CFAP47 CARHSP1 SNX2 C1QB MIF ARG1 FASN GLIPR2 NME1 PSMA6 C4BPA YWHAB AP2A1 MPST GMFB NRAS ACHE IDE HBB COPS7B LHPP USP14 SLC14A1 NCSTN EEF2 COPS3 SH3BGRL3 STOM RANBP1 PSMD12 BLVRB CMPK1 MTPN SELENBP1 RAP1A TMED9 DMBT1 ITGAM DDB1 RBM33 VAPB VIM RUVBL2 PAFAH1B3 CYB5A UBA1 TMX1 EIF4B AHCY PRG2 HBM OLA1 CA1 ATP6V1A NAPRT PEF1 R3HDM1 STAM PRPSAP1 RAD23B PTPA DPP3 CA2 PSMB7 GYPA KPNB1 LASP1 TXNDC17 HRG FLOT2 H4C1 C1QC PALS2 UBE2O STXBP3 MDH1 NSFL1C CP ENO2 IDH1 XK NUDT5 PSMD7 PDIA6 PDIA3 ACTBL2 ALDH1A1 PFKL FGA ADD3 GNAI2 MBLAC2 OPTN PRPSAP2 THOP1 EFR3B AKR7A2 CAPNS1 SHMT1 CARM1 GSS FABP5 SRI CAMP CD2AP PPA1 ESD ALDH16A1 CPPED1 CYBRD1 ERP44 GAPDH ALDOA CD47 MAP3K5 ARHGDIB CEACAM8 MPO GSTP1 CAD FERMT3 PSMD1 ACAT2 SACM1L PPP1R7 S100A8 FBXO7 UCHL5 MLYCD GLO1 ARF6 GSTT1 CUL3 CYB5R3 DST EZR TMED10 FN1 CNRIP1 XPO7 HEBP1 BID FAM114A2 PPP5C NAP1L4 PSMD11 CCT4 RDX REXO2 ABCC4 ORM1 DNAJC5 DHRS11 CALR SMIM5 RTEL1 ABHD14B PSME1 WARS1 FAH TXNL1 SPTA1 ATIC USP15 ABCC1 GNAQ MAPRE1 PKLR CRKL PSMA7 PCBP1 RGS10 PGRMC2 ZG16B CDC42 CD163L1 CLTA PSMC1 ARL8B SLC29A1 SMIM1 S100A4 MAT2A RUVBL1 GLOD4 HGS CAPZA1 PIN1 RNF123 RAD23A AZU1 CD55 STX4 C3 HSP90AB1 PGLS PIN4 CAPZB COPS5 OXSR1 APOH WBP2 GUK1 UBE2L3 VSIG10L ATP6V0D1 PA2G4 TCP1 GANAB CHMP6 PIP ATP5F1B PPP2R1B CCT5 DSG1 TALDO1 HSPB1 VSIG8 QDPR STX7 CCT3 GMPR RAB5B ANXA1 DNAJB2 GCLM PRDX1 TEP1 ADSL PNPLA6 RALYL HSPA12A GNAS ART4 PSMB3 NAP1L1 RP2 YWHAZ RPIA PGP SFN DCTN2 PSMB5 EPB41 KMT2A BAG1 ATP6V1E1 CISD2 PSMB1 TUBB3 NCEH1 BPGM ARHGDIA UBTF ACLY PSMD2 SLC2A1 ACAP1 FKBP1A HEBP2 AQP1 PSMB6 BOLA2 USP9X ANP32A IGFL1 PSMD5 ADD2 SVIP UBE2K GLRX3 TKT PARK7 CCT8 CZIB HBG1 ITPA PRDX6 PSMB4 NACA OSTF1 PPP2R1A EPB42 PSMA5 HDDC3 BCAM PSMC3 SERPINA1 LCP1 MDH2 DDI2 ABCB6 HBG2 UBXN1 TLN1 RFESD LDHA TTR TPM3 PDIA4 GSR UGGT1 PGAM1 SERPINB1 SPTB NANS APRT SLC4A2 PRTN3 MPP1 ANXA7 FLOT1 DMTN YOD1 TARS1 RAP2B EHD1 DERA DCD WDR77 NAPA EIF4E COPS2 AHSP
